Paper: PMC3115881
Gene lists read by software from the paper's tables and supplementary files (Rummagene). Names were converted to human gene symbols, whatever the organism studied; row order is not kept.

Column: 1471-2164-12-221.nxml--N_1; 1471-2164-12-221.nxml--Unnamed_16
Caption: of the three parameters: AT-skew, GC-skew, and A+T content (AT%), expressed in percentages (e.g., [8,1**2**)  AT%, AT-skew and GC-skew in endopterygotan complete mtDNAsC6C5C4C1C3C2
Genes (5): C2, C3, C4A, C5, C6
